Gene lists read by software from the paper's tables and supplementary files (Rummagene). Names were converted to human gene symbols, whatever the organism studied; row order is not kept.

Genes (9): CLN3 GBA1 GLA GUSB MAN2B1 NEU1 PSAP SGSH SMPD1
Column: cells-13-01664.nxml-Table_1-Gene

Genes (17): ARSA CLN3 GAA GALC GBA1 GNPTAB GNS GUSB HEXA HEXB HGSNAT IDS IDUA MAN2B1 NEU1 NPC1 SGSH
Column: cells-13-01664.nxml-Table_2-Gene_Symbol

Paper: PMC11475748
